Paper: PMC8034716
Gene lists read by software from the paper's tables and supplementary files (Rummagene). Names were converted to human gene symbols, whatever the organism studied; row order is not kept.

Column: pone.0249967.s004.xlsx-Sheet1-Gene
Caption: experimentally validated HLA-A2-restricted peptides that matched the new T1-116C consensus displayed in Fig 4C (**S2 Table**)  IEDB peptides list.(XLSX)  Click here for additional data file
Genes (242): ACTB, ACTG1, ADGRE1, ADPGK, AKAP8L, ANKRD35, ARHGAP30, ARHGAP31, ARL6IP5, ATG16L1, ATIC, ATP6V1H, ATXN2, ATXN2L, B4GALT7, BICD2, BRD4, C3, C5AR2, CALCOCO1, CARD14, CBX6, CCND1, CCNDBP1, CENPE, CHPF2, CHRM1, CKAP4, CLASP1, CLTC, CNPY3, COASY, COMMD9, COPB1, COPS8, CSDE1, CYTH1, DCTN2, DDB1, DEK, DEPDC1B, DGKI, DMD, DMTF1, DNAAF5, DNAJB12, DNM2, DOCK2, DUS2, DUSP2, EEF2, EHD4, EI24, EIF3G, EIF4E, EIF4G1, ELOVL5, EMC1, EMILIN1, ENTPD1, EPHX2, ESR2, EXOC2, FLNA, FOCAD, FOXM1, G6PC2, GALNT12, GAPDH, GBE1, GEMIN4, GIT2, GLE1, GOLPH3L, GOSR1, GRHPR, GRIPAP1, GTF3C1, GTF3C4, H2BC12, HDAC3, HECTD4, HERC2, HIVEP2, HNRNPC, HSPA4, HSPB1, HSPH1, IFIT2, IFIT3, IKBIP, INPP5B, INS, IPO9, IRS2, ISOC2, ITGB7, KANK2, KAZN, KDM1A, KDM5B, KDSR, KIF15, KRT18, KRT9, LETM1, LMNA, LMNB1, LRRC49, LUC7L2, MACF1, MAP10, MC1R, MCM4, MCM7, MCM9, MED13L, MEF2D, MFN2, MICAL1, MLLT6, MOB3A, MON2, MORC3, MPDZ, MRPL19, MRPL51, MRPS2, MSH2, MSH6, MSMO1, MTF2, MTHFD1, MYD88, MYH9, MYO19, MYO1G, MYO9B, NCBP1, NCKAP1L, NDRG3, NFIB, NIPBL, NR4A1, NUP133, NUP160, ORAI3, PAPLN, PARP4, PDXDC1, PIEZO1, PIGQ, PJA1, PLEC, PLP1, PNN, PPP1R13L, PPP1R35, PPP6R3, PRKD2, PRKDC, PRPF8, PRTN3, PSMA4, PSMB1, PSMC3, PSMD2, PTPRN2, PUM3, PXDN, PXK, RAD21, RANGAP1, RHOD, RIC8A, RNF213, RPL7A, RPLP2, RPS8, RPS9, RRBP1, SAR1A, SBF1, SCFD1, SCOC, SFT2D1, SFXN4, SHC1, SLC30A8, SMARCA1, SMARCA2, SMARCA4, SMARCE1, SMC4, SMYD4, SNTB2, SNX1, SNX14, SNX4, SPAST, SPECC1L, SPTBN1, SSR2, SUN2, SURF6, SYNM, TBL1Y, TCF4, TIPRL, TMEM69, TRAF1, TRAP1, TRAPPC1, TRIM14, TRIM39, TRIM66, TRIP11, TRIP12, TRPC4AP, TRRAP, TUBGCP4, TUBGCP5, TXNDC11, UBE2C, UBE2L3, UBXN2A, USP11, USP9Y, UTRN, VAMP1, VARS1, VCL, VIM, VPS33B, VRK2, VRK3, WTAP, XPO4, XPOT, ZBTB25, ZCCHC2, ZNF292
